Paper: PMC6708663
Gene lists read by software from the paper's tables and supplementary files (Rummagene). Names were converted to human gene symbols, whatever the organism studied; row order is not kept.

Column: ct9-10-e00057-s001.xlsx-ST1-Supplemental_Table_1_Single_nucleotide_polymorphisms_used_for_construction_of_the_genetic_risk_scores
Caption: SUPPLEMENTARY MATERIAL
Genes (56): ADAMTS9, ADCY5, ANK1, ANKRD55, AP3S2, ARL15, BCAR1, BCL11A, C2CD4A, CCND2, CDC123, CDKAL1, CILP2, DGKB, DUSP8, FAF1, FTO, GCK, GCKR, GLIS3, GRB14, HMG20A, HMGA2, HNF1B, HNF4A, IGF2BP2, IRS1, JAZF1, KCNJ11, KCNQ1, KLF14, KLHL42, LPP, MC4R, MPHOSPH9, NOTCH2, PEPD, PPARG, PRC1, PROX1, PSMD6, RASGRP1, RBMS1, SLC30A8, SPRY2, TCF7L2, THADA, TLE1, TLE4, TP53INP1, TSPAN8, UBE2E2, WFS1, ZBED3, ZFAND6, ZMIZ1
